Paper: PMC5410061 (part 4 of 13)
Gene lists read by software from the paper's tables and supplementary files (Rummagene). Names were converted to human gene symbols, whatever the organism studied; row order is not kept.

Column: 12864_2017_3719_MOESM8_ESM.xlsx-LD_peak_related_genes-Unnamed_12
Caption: peaks representing approximately 5,500 ~ 6,000 expressed genes among the three breeds (Additional file **8**)  data 6. m6A peaks and related genes in among three breeds. (XLSX 2851 kb)
Genes (846): TPST2 CTSC PARK7 YKT6 LRRC20 FKBP9 HOMER2 MDH2 ARAP3 POP7 FOXO1 NDUFB8 TNIP2 PVALB RPN1 GFOD1 TBCD CD63 RPL36A MYOC APOE SF3A3 YWHAQ DOHH ARF1 RBM45 UBALD2 NANOS1 ARL6IP4 DHX34 SOD3 RALBP1 PEBP4 KIFAP3 TMCC1 RDX ARMCX6 GSK3B SUDS3 TTC9 STRBP ZBTB10 MAP2K7 WEE1 GCLM LAMC1 KAT8 SLC16A5 ATF3 TEAD4 HSPBAP1 PCCB EPM2A FN3K UCP3 ATP5MC3 ZBTB48 BRD4 INSYN1 SLC9D1 UBAP1 RPP25L VKORC1L1 IL18BP TPRG1L MACROD1 BBLN TFPI2 SCAMP3 OPTN MTDH NOL3 CNRIP1 IGFBP7 GBF1 HR MLXIP PXDC1 SLC43A2 VIM CTNNB1 GHITM FDX2 RBM42 SLC25A20 COA3 GYS1 TSC22D2 RFXAP PER1 NDUFA8 PPP1R14B STX16 SHISA2 RAB35 NTN4 WDR45 ACTR2 SCN1B TEX2 MRPL40 CACTIN CLDN12 GNB1L CHTOP AMOT HSPH1 ZNF524 MAPRE3 AKIRIN1 MAP2K2 CZIB DNAJC21 VEGFA IKBIP PHLDA3 ZEB2 EIF1AX ITM2B ILF3 MACROH2A1 MAP1LC3B AEN NEK7 MYLIP CYSTM1 RALY CFD PRKAG3 OGDH PET100 PSMD2 AIMP2 THUMPD1 FXR2 KY CDKN2D CHD8 BCKDK SPCS1 MCCC1 SOD2 FKBP8 LIPE PALMD LZTS2 FBXO9 ILK SNRNP35 HBEGF DUSP10 ZNF316 FBXW4 RANGRF ABHD17B C1orf74 PPP1R12B ALDH3A2 JMJD6 CCNYL1 SPCS2 CEACAM16 WDR33 BRD2 BCAT2 PSME3 TNFRSF12A ZCCHC14 URI1 MRPL9 NOSIP PCBP4 ZBTB44 RNF19B FBXO31 NR1H2 BHLHE40 EIF4EBP2 DNAJC14 SLC44A1 CMAS USP38 WAC TMEM115 KIAA0513 RNF7 SPR ST3GAL2 DET1 ZFAND5 HSD17B12 SDF4 TRIM44 YWHAB ZRANB1 CLTC VPS72 NFIL3 YWHAH BRD3 ATXN7L3B ENHO UPRT HMOX2 BRMS1L DIAPH1 RXRG TOMM22 SLC1A5 KLF9 BACE1 RANBP1 AKT1S1 DYNLRB1 TIPARP SH3BP5 AZI2 MLF2 FASTK CA3 ACTN4 LMNA ZNF239 P2RY1 PFN1 CAPNS1 PPP1CC ARPC3 KCNJ8 FAM50A PFKFB3 DDX51 PDCD5 SLC38A3 CDC37L1 PLIN4 MRPS34 PENK AIFM1 KCNN3 SNUPN LRIG1 MLEC ZNF706 MEMO1 COX6A2 CEBPG DCAF7 CDC26 ANKRD39 WNK2 ACBD6 MEX3D SNAP29 SH2B2 ZNF830 ATG4D IMP3 SLC29A1 LTA4H EIF4E GGTA1 SNX27 POLE3 RSPRY1 TCEAL2 KDM5C RPS6KB1 CCDC6 TBC1D4 APLP2 SART3 AK1 ZFAND2B TSLIG3C NR3C1 CD248 RNF14 UBTD1 PARP3 CDKN1B JUNB KIAA2013 ARPC5 DPM3 MRPS25 CDC42EP2 GNPTG SCN4B SMAD6 CCDC80 RITA1 TRIP12 PRPF38B SRP68 DMPK FAM32A PTPN1 PTGES3 LENG8 TRAM1 WSB1 UBA1 PCOLCE2 RARRES2 GTF2E2 NFKBIB SUPT5H KMT2A PPP1R15A CBX1 STRIP2 CSPP1 TMED5 CDC37 ACSL1 ATG9A RAB24 SPAG7 PTPA ARK2N SSU72 NEURL2 PLCD4 CAPN1 SNRK SLC16A3 COPS9 FOXO3 DHX32 ARMCX3 TGFBR2 BCAS2 TMEM140 GET3 KLC2 NPEPL1 PAPOLA RABAC1 MAP3K10 WSB2 SUN2 PARP1 ESRRA NARF UBE2H PPP1CA PGRMC2 POPDC3 PPP6R1 DARS1 CDK13 MED7 RNASEH2A ZNF697 DDRGK1 POLR2C SAE1 SYNM STAT3 BAHD1 SIX1 TPPP3 COX17 WDR13 ANKRD11 SGMS1 POLR3D GASK1B BIRC2 FAM167B HOXA5 DDX17 GMPR2 ARPP21 PPP1R3F MAPKAPK2 ALKBH7 QRICH1 ZNF839 SAP18 MPC2 SDHB PI16 UTP3 ISG15 E2F6 MRPL17 LRCH4 CRLS1 FSCN2 RNPS1 PPP1R3G TERF2IP DCUN1D2 UQCC3 DEPTOR ZNF75D RING1 CREG1 RHOQ PRELP MAP3K14 KLHL21 TMEM243 CLPX SUMO3 AHCYL2 RAB1B MRFAP1 USP28 RBBP7 PCF11 SFSWAP LONRF3 NAA30 EIF2B2 ROCK1 CUL4A PANK4 ZFAND6 GLRX5 NEXN LMAN2 NFKBIA SLAIN2 ANKRD9 ZFP36L2 CDK2AP2 SPRY1 STARD10 TMEM47 SRSF9 KLF6 SMPDL3B HSPB3 SCAMP2 GNAS MAN2A2 DNAJB2 ZNF202 DR1 SRRM2 DNAJB1 ANGPTL4 HYAL2 ABHD17A HNRNPAB CLTB C1orf35 UBE2K PEDS1 BCL9L NUS1 SPAG9 HCFC1 DNAJB9 NTF4 PHKG1 RILP CD14 CNTFR ATG3 EHBP1L1 ANGPTL1 ANKHD1 SMG5 ANKRD49 SMTNL2 IKBKG ECSIT NAMPT CDC42EP1 SLC35F5 NELFB ZNF622 CCDC124 RNASE4 CACNG6 DESI2 UBE2J2 FOS CST6 PPP6R2 USP2 FH ITGB1BP1 TUBB4B CIB1 POPDC2 TIMM13 INO80C LAPTM4B BAG1 TST CAT ENG GLUL DYNLL2 FBXO32 ELL2 CLEC3B TGFBRAP1 ATP5MC1 NUDCD3 APBA3 S100A16 MAPK14 APP XPOT RUSC2 LRRC24 MID1IP1 FAM174A MGAT2 PRKACA PDCL3 BOLA1 THY1 PVR C2orf42 LATS1 RAB14 VASH2 ANO5 SSR1 NEK9 PKM ATP6V0C GPC3 FUNDC1 SEMA6C ECHS1 MIF BLOC1S1 SNTA1 GORASP2 DTNBP1 CCNG2 HS6ST1 SLC35A4 SMPD1 FKBP4 ARPP19 NAA50 EMC9 HECA TXNDC15 HSF2BP UQCRQ CAMK2D THOP1 GGNBP2 AAR2 KIF1C PAGR1 MYC WNK1 GAMT ATP1B4 MAF1 PSMD7 MYO18A PIGY TRMT2A TENT5C MAPK8IP3 NR2F2 CLU ZBTB47 CSNK1A1 PRMT1 CST3 TCEAL1 ENSA PKDCC HSPA2 CD164 SLC41A1 EHD2 ARAF BAG3 SGCA CPEB3 SCD SAFB2 SNAPIN PABPN1 PTEN ZNF609 SRPK3 PUM1 RHOB PPP2R5A POLR3K TAF3 EGLN2 MRPL3 SMAD7 RRAS TNIP1 GOLGA4 ARL1 PLPP1 PPP1R14C TRIR EMC4 CCDC102A C1QA DCUN1D3 C1orf21 SNRPD3 RSRC2 PPP2R5B PAFAH1B1 EMC6 CD9 MRPS24 SAMD4A C19orf53 PPP1R10 MPHOSPH8 RNASEH2C HSPB7 RBM38 PCED1A SH2B1 MSL1 ELOB UAP1 AASDH FBXL4 GPANK1 PRDX4 IMPA2 FBN1 RAB9A ACADS IGFBP6 MIB2 STIM1 ATOH8 SMARCB1 CLEC14A MAP3K3 H3-3B EFHD2 ZNF672 GPAT4 LIG3 SGMS2 LACTB NDUFS6 NMT1 MINDY1 SCO2 NRDC TSG101 KLHDC2 TIMM8A HSP90B1 FOXO4 GRB2 PRDX5 G3BP2 KIAA1143 PLA2G12A C11orf68 ANGPTL2 RPL31 ABHD13 SERTAD3 PIGQ PPAN TNKS2 AKIRIN2 DEK HMGN4 CDKN2C NME3 IL6ST GLUD1 MMP2 NUFIP2 ANKRD13C CALHM2 GALNT15 METAP2 DLG1 CDK9 SH3D19 CRKL PPP4R3A CCN1 ZCCHC9 NDUFC1 MAGEH1 RNF128 DUSP16 WIPI2 USP21 MIEN1 LMTK2 CDC42EP4 FAM3C RAB21 DCUN1D5 CEBPD PRSS23 MRPL55 HDGF RPP38 PODXL ADI1 BRMS1 TPM1 NUDC SHOC2 GNG11 BRIX1 COL6A1 CCN2 TPM3 PTPN21 SOCS7 PCYOX1 CALU RAB10 RAD23B MCRIP2 ANXA11 PHF23 AVPI1 TMEM204 AIP RTN3 PFDN4 EMC10 TMEM59 CHD4 RBM24 HMGN2 MGAT1 AHNAK TSN RAB5C SART1 BIN1 PPP1R9B CHST7 AGPAT1 ZC3H14 NUDT4 DENND2A TFPT FBXO30 BPNT2 PALLD AUP1 LTBR IGFBP4 SRSF11 UBE3A TP53INP2 SERTAD1 BMPR2 FXYD1 CLIC5 ARL2BP LAMTOR2 HLCS COL6A3 AP2M1 TSHZ2 EGFL7 DLG5 CCDC47 ZNF768 PIGO FOXN3 ATXN7 MON1A HNRNPU KLF13 DENND4B EGR1 B3GAT3 HSD17B8 CLIC4 TNRC18 KIFBP ANKRD40 TINAGL1 TMUB1 UPF2 FAM43A ETF1 SNX21 YWHAG OAZ2 RHOBTB3 SYAP1 OSR2 GPS2 STK25 EMC8 EMILIN1 NUCB1 GADD45G GYPC HIVEP2 PSMG1 MRPL36 CD151 MMP14 MAFF CAVIN3 TRIM8 PRKAR1A NABP2 BTG2 PTCH1 IRF2BP1 EIF3J EDF1 TRMT112 GADD45GIP1 CACNG1 SIAH2 ZNHIT6 LRRC8A BRD10 TNNC2 JPH1 WDR26 PPP1R16A NR2F6 CARNMT1 RYR1 SMIM12 NPTN CASZ1 MORF4L1 ACSM5 RTP3 MKRN1

Column: 12864_2017_3719_MOESM8_ESM.xlsx-LD_peak_related_genes-Unnamed_13
Caption: peaks representing approximately 5,500 ~ 6,000 expressed genes among the three breeds (Additional file **8**)  data 6. m6A peaks and related genes in among three breeds. (XLSX 2851 kb)
Genes (1361): THAP3 EFNA1 HDIP1 POFUT1 MUL1 CHST10 ERG EPM2A ZC3H4 RANGAP1 RCN3 UQCC1 TEAD3 ZBTB48 CAPN1 CASC3 OLFML2A UQCC4 CLMP ATRN TMEM53 NOP16 TIMM44 POLR1E AGO4 B3GAT2 CDH11 UBE2QL1 RPP25L TTC4 SMAD1 SBK1 CRAMP1 MAMSTR TUFM SLC25A25 APOE RPS6KB2 RAB8B GPANK1 ABCB8 NUDT14 TMEM143 PRDM8 RALGDS RBM38 RALY TGFBRAP1 CCM2 PLXND1 HAUS5 B4GALT5 KAT5 LITAF SMAD2 SLC2A4 EXT1 COA3 TMEM80 CAMSAP1 RAB11B ULK2 NMT1 LARP4B FOXO1 SLC49A3 CTU1 IL1R1 NDUFV3 FAF2 ZNF526 TPPP3 CLK3 RAB22A MFSD11 HMOX2 RRAS PPFIBP1 USP4 CDK10 GMPPB MRPS2 TBC1D17 KLF6 BCL3 GRHPR CD93 GGTA1 CD83 EIF6 DDX20 DESI2 WTAP AXIN1 GLIS2 ARMC6 ITPK1 PCSK7 MAF1 CD151 PCBP4 ARHGEF3 CSNK2A2 PRKDC MORC2 ABI3 PHF13 LTBR G6PC3 MTSS2 MECP2 CLEC3B EPC1 RUNDC1 PEX11A DYRK1B TMX4 LTBP3 MBD3 SYNE2 IL4R MECR HOXC6 GRK2 CSNK1G2 GRB10 FAM13A CMTM6 ZIC1 DNMT3A CUTC DDX49 PDE4B CCDC71 RPS6KC1 RNF157 MTHFR KCNT1 PRPF31 HPS6 PSMD13 PRSS23 KIAA2013 ATG13 GLT8D1 NEDD4L ABHD17A SYNJ2BP ZFAND2A ARID1A MED18 CDC25B NKAIN1 DTNBP1 DUSP28 KNOP1 SLC25A38 MTMR1 RBBP9 ZFYVE26 ERP29 ST6GALNAC2 ZBTB47 MTRR UPRT SIGMAR1 CST6 SLC25A19 TMEM185A STX6 COQ8A LRRC42 UBQLN4 CTNNA1 FOXN3 PHLDA3 HSF1 UBALD1 PPARA SIN3A POLR3A CYB5D2 TAF11 SSR2 TRIM24 SPTB LRRC8A PPP2R1A SLC66A1 MAP4K4 HYOU1 GALNT1 BCL7B ZKSCAN1 HSPB3 YAP1 SLC25A36 RPS19BP1 ANKRD11 INSIG1 MED11 ABCF1 SMUG1 PPP1R16A GCN1 MOCS1 GTF3C1 NFIL3 ECI1 TBC1D10B CHLSN TXNRD1 ADCY2 CD14 UQCC3 PPM1G NARF CDK16 LRRC32 LAMTOR2 MCAT ZRSR2 UROS FAM174C EI24 BRF2 IL6ST PAQR6 PAGR1 PPP1R3B GABARAPL1 NUBP2 LETM1 PACSIN2 GATD1 EIF4G1 UBE2L3 NTMT1 MRPL14 PCBD1 PTX3 TRAPPC2L TRIR RREB1 ARL4A SPPL2B RNF4 B4GALT1 TBKBP1 CD99L2 FKBP8 CPT1A CTNND1 RNPEPL1 GPAT4 NEU3 TRIM21 CSRP1 ECI2 ELMO2 TNK2 NELFB TAX1BP3 NCLN NUP98 DIPK2B EXTL3 PEMT PER1 RBM22 SIRT3 TNFAIP3 TMEM42 HTRA3 PNPLA2 FOLR1 TGFB2 ZFP36L2 ACADS VPS11 UGP2 RHOB IL13RA1 PROCR MIGA2 PHF2 DDR1 BPNT2 FRMD4B EXT2 TRAF2 FBXW2 P3H1 OLFM1 TAB1 EFHD2 CAMK2G TEAD4 RBM17 ARX MRPS7 HARS1 CDIPT POLR2M PPP4R3A PTGFRN TMED9 RAB3A GDF9 WRNIP1 BNIP3 CTCF SYVN1 UCK1 RALBP1 HYAL2 FYN DOHH NXN ZXDC RAPGEF2 SNTB1 TNRC18 FBXW7 IAH1 TNS2 GALNT2 MBTPS1 RUNX1 ARHGAP44 ASB6 TTLL1 MAP3K14 NTF4 POLR3K BMP6 TMEM8B EPDR1 SH2B1 TMUB1 ZFAND2B OGT UBE3B REXO4 TMEM214 SMC1A GATAD2A DGCR2 PSMD4 ARL10 EMILIN1 SCO1 PPP1R3G EHD2 SLC25A30 CCDC102A TARBP2 TMEM115 ASB13 DAZAP1 PLOD1 KCNB1 TRIM27 BAZ1B SUPT7L MBD1 SH3GLB2 ACTR2 RASA3 PTCD3 ZFYVE19 OGFOD1 NIT1 BNIP1 SRP68 TXNDC15 GOSR1 TBC1D20 ICAM1 FKBP9 TOMM40L ERLIN2 GAB2 MRTO4 MICU1 LMO4 DHRS3 BTBD9 P2RY1 MGMT NCSTN CPXM1 LENG8 AKTIP B3GAT3 GRAMD1A RND3 VGLL3 KDM4B PIAS4 RNF121 SEMA3F STK35 INTS3 HPS4 GDI2 TMEM168 ECHDC2 GATA2 H1-3 RGL2 STK25 STAU1 GGA3 FUNDC2 RILP STX16 IFNGR1 YPEL3 TCEAL1 PEX14 NCOA5 NTHL1 TP53BP2 ANKS3 JAGN1 ASB2 SMO MON1A GALNT10 UBIAD1 VWA1 YIPF3 NELFA SLC35F6 INIP GAS2L1 LIN52 ABL1 QRICH1 SLC37A1 TSR3 ERBB2 ADGRD1 RAP2C CABLES2 TM9SF4 TUBG2 RBBP6 CCNK ANTXR1 CUL4A C1QC MIF4GD F3 SGCA CTSC MICOS13 BAP1 SPRY1 WDR45B PDE4D ZFTRAF1 PPP1R10 TMEM223 VAPB CD34 DGKZ USP2 PMF1 BHLHE40 PLPBP ATG4A MAPKAPK3 RIPOR3 RPL36A NFIB SLC35E1 THOP1 RGS2 ATXN7L3B RCC1L KLF3 KDM5C MMP14 ATP8B2 FAM107A CHCHD5 ZDHHC7 CDC42BPA ECSIT RNF122 DESI1 MRPS27 FHIP2B EGFL7 KLHL30 LRRC8B LHPP TEPSIN CHRDL1 SYT12 CRTC1 BMP4 NPR1 ACVR1B ZNF511 GBP1 SLC25A44 ATP6V1F RCC2 LMAN2L CDK9 SCARB1 MED28 IL17RA USF1 RAB23 NDUFA10 ITGB1BP1 UBTD1 NKAPD1 LYVE1 AP5S1 ICAM2 SIDT2 TUBB4B ERMARD NCK2 MPHOSPH8 EBP STARD3 LVRN TRAPPC12 SNX17 GIMAP6 DDX42 AKT3 KCNH2 IL17RC ADGRA2 DLL4 RRP7A ARPC5L GIGYF2 PRDM4 CHTOP FAM20B SLC25A28 HEYL VAMP8 CDC42SE1 PDE4A SNAP47 GADD45G NAXD ZNF692 CPD MRPS28 USP20 PDIA4 WBP1L RAB3GAP1 ROGDI EXOC7 ENG DELE1 TTC9 KSR1 DUSP26 DNAJB12 VPS37B MGAT2 ROBO4 IRAK1 SAP18 SNAPIN THY1 TERF2 MTMR3 POLR1C COL5A1 PBX2 INTS11 RAB3IL1 INPPL1 AP1G1 UBE2J2 SLC13A1 DHX34 CHMP6 BOLA1 LDOC1 EDF1 EML1 BRMS1 MRPL40 SETMAR MXRA8 AARS2 RCSD1 MED27 ACAD9 DOK1 ETS2 MRPL21 FRMD8 AP5B1 SHC1 VCAM1 SORBS3 LYPLA2 NAT10 NFKBIB B4GALT7 FAM53B FTSJ1 TMA16 GADD45GIP1 SLC25A20 VIT YWHAH C1orf174 ENPP1 HOMER2 FUS PPP6R2 MPZL1 HLX RNASE4 SGK1 FDFT1 FDX2 NSFL1C LSM7 E2F6 CCDC6 SUPT4H1 WIZ ACVR2A MAN2A2 DPM3 DHX8 WDR47 ERN1 EMC6 TMEM9B CNOT3 TNFRSF1A FNDC1 CLK2 MRPL28 ELOF1 CD40 MAP3K3 ZDHHC5 WDR26 PLEKHM1 DLG5 IVD POLR2E LMTK2 ENHO MRPL16 FN3K VHL FAM167B RAD9A ZBTB7A PAN3 TNFSF10 LYN RDX PCNX3 FDPS PLAU ATXN7 SCAP DUSP4 MAP2K6 MRPS26 ARV1 UBE2G2 NIBAN1 USP24 FGF13 UNC45A CIB2 TTI1 EIF4EBP1 NOLC1 NR2F6 C1QTNF2 NEK9 MKNK1 PARP6 SP2 CZIB TIMM22 EFTUD2 RNF217 TCTN1 POLR1A SLC35A4 NNAT CFAP410 NHERF1 IRF1 F2R AFDN ISG15 BTBD2 MAP4K2 EGLN3 RBM25 ACIN1 GTF3C5 ASRGL1 CNN1 ICMT ARFIP2 RAB29 GSPT1 ADPRS SRSF4 ANAPC7 RRBP1 SERPINE1 POP7 USP12 CCND3 GSTZ1 EMC10 GPC1 PLAT MYOC IFT54 FBXO21 TBC1D1 AFG3L2 ZNF250 SELENOM MAPK12 LUC7L RRAGC KDM6A DPP8 DDX56 URM1 RRP8 SLX9 MRFAP1 XPC SMTNL2 NEO1 PAFAH2 EHD4 RNF167 RAB24 RAB9A RABL6 C1R WDTC1 ANKRD28 FAM43A ATF5 MLXIP ISCA1 RAB8A TNFAIP1 FNDC5 LRP3 PRPF18 PLEKHJ1 SEMA4D CSK HIP1 EDC3 FRMD6 FOXO3 PLCG1 CCDC69 MLH1 NPEPL1 MRPS11 BMP1 MEN1 CARNS1 AGAP3 RRP15 CCDC86 PEDS1 ANKRD27 SLC25A29 EXOC4 NRP1 CCNQ TRIM3 MPI ARRDC2 ZNF524 NSUN2 KDM1A LIMK1 ULK1 ITGA5 UROD RHOBTB2 TMEM160 FBXW4 KCNQ5 IGDCC4 DOCK9 RUNX1T1 BRD2 RING1 WDR91 RPS6KB1 GNA11 C1orf50 RCL1 CYBC1 ERCC4 ZNF830 ECHDC3 RFFL MLX MRPS24 MCRIP2 SNED1 CDADC1 TBL1Y TPRA1 RTF2 AQP3 CCNY PI4K2A NOP2 PCNX1 FAM3A CLDN12 ENTREP1 RBM4B MAU2 DDX31 ARID5A RRN3 SRF SOD3 DGCR8 LHFPL2 ANKRD39 HGSNAT OGDH PIGQ ATF6 TOR4A SLC15A3 ITPKC HLF RPP38 METTL1 G0S2 NTMT2 TRADD NDUFAF3 VPS36 JUNB MYC GALNT11 PTH1R NFKBIL1 TOR1A BCAM NR1H2 RIPK1 CFD ZBTB16 NR2F1 CDAN1 GNA12 POLE3 DPM2 THTPA HSPB7 SAC3D1 TNIP1 POLR3E GLRX5 ELP6 AEBP1 IMP3 NOB1 SAR1A TFE3 ATP9A TMEM141 PITPNM2 AIDA SLC60A2 PLAAT3 VPS28 SLC39A14 HRH1 LRRC20 NME2 SLC31A2 ZFYVE1 RHOT2 ADAM10 SPPL3 MRM1 PPAN WASHC1 ZDHHC14 SELENOO PYCR1 PSME3 SMPD4 SLC16A5 ATXN7L3 INSYN1 LMO2 C19orf53 PPP1R15A GADD45B MAPT FZR1 ARVCF SIK3 PARP3 BSCL2 PACS1 MIDN OAF ZNHIT2 ITM2C CNOT11 MIF RIN3 GHR F11R CTIF ADPRHL1 TM7SF2 DEAF1 ADI1 PTGIS CARHSP1 HCFC1 PUS1 CYB5B PKN3 ST3GAL1 PCYT1A LRRC66 CDC42BPB PPP1R12C RIC8A TGM2 NR1H3 CREB3 DRC4 TSEN34 CBFA2T2 PPP2R5B CC2D1A POLR1G VEGFB LMF1 TRMT2A SDF4 NUDT2 CD44 BRD3 MED16 RHOJ TMED4 RTF1 CDS2 NECAP2 MMP11 MYLIP PRPF19 ATP6V0E1 KLF4 MAP2K4 STK38 FAM78A PODN TACC2 SCAF1 MAVS MAFF TAGLN BUD13 TFEB TINAGL1 CTBP2 SDHAF1 BLOC1S5 TOMM40 GYPC CNKSR1 TTI2 YWHAG RIT1 RAB11FIP3 TLN1 GPER1 LIPE ZNF598 CHKB PTPN1 RALB SMYD5 JOSD2 MGRN1 GEMIN5 RAB32 BACH1 DNAJB1 IQSEC1 APOA1 TFB1M HTRA1 TXN2 AGTR1 HNF1A TAF10 TTYH2 MAMDC4 MYL9 TRIM47 PPP1R9B CDC42EP1 IGFBP5 ACVR2B PCIF1 KLHL15 C19orf47 RPRD1B YARS1 KLF9 ISLR MTRFR UBE2Q1 KMT2E MESD MRPL12 KLF7 TMOD1 IGFN1 RCC1 JADE2 GMPR DBNL DERL1 MIER2 CAPN15 HK2 SMIM12 DEDD2 FOXK2 NHERF2 NOL9 SLC5A6 PQBP1 ABLIM1 SLC7A8 KHDC4 TPP1 SEC22C ADM NEURL2 TMEM263 C19orf25 VEGFA MIB2 SRPK2 HOMER3 PINX1 TP53RK CFAP73 WIPI2 IKBKB TXNL4A HS6ST1 OTULIN MEF2A RBPJ POPDC2 DENND2B MTSS1 SWSAP1 ARHGAP25 SLC29A1 ANGPTL2 SUPT5H LMF2 KAT7 GPS2 PRRX2 LARP4 EEF2K TIMM13 MTOR MRPL46 ACVR1 GBF1 CHPF MID1IP1 WDR33 MTFR1L RBM41 C1orf74 SAP30BP TRNAU1AP ACTMAP PTTG1IP WDR82 PPP6R3 GRWD1 RETREG3 KDM8 SDF2 CCL21 C5AR1 FAF1 EBF3 SLC16A1 IRF2BP1 ZNF629 USP36 ANGPTL4 CNOT8 ACAA1 KY RCN1 IRGQ COG8 KLF13 ZNF768 THBS1 RFX1 VPS9D1 SLC7A2 GNB1L SUMO3 RAMP1 NOC3L PREP TUT7 ART1 EPS15L1 GAB1 TTL CBFA2T3 TLK2 TMEM259 FOSL1 SSU72 C1orf115 FAM50A TESK1 YIPF5 ALDH5A1 KMT2D DAXX KCNE3 FBXO32 STX17 PCDH12 TSC22D1 NAT9 TECPR2 PSEN2 MAP1B COG4 CNOT9 PRKRIP1 ATP2B3 TBC1D25 NOP14 LRRC14 CHD8 STARD7 HACL2 BACE1 KDR HDAC4 FBXL19 GDE1 WDR4 CHMP1A BCL2L13 NAA10 RAPGEF1 FBLN5 MYD88 IER3 ETS1 C1QTNF5 KLHL29 CNPY3 HR TIGAR CUL1 BRD4 CDC42EP2 PDE7B CREB1 SCAF8 TNFRSF1B RGS1 AKAP13 DNAJC3 RNF144B CLIC5 CHST7 C11orf68 ARHGDIB TANK PAQR3 CALR TNIP2 TACO1 LZTR1 TSHZ2 CCN2 RORA SLC16A3 VPS37C SUSD6 TAPBPL PKN2 FNBP1L SLC8A3 ANKRD9 NENF TSPAN17 MEDAG RGS3 MRPS34 TRABD NDUFS6 LTO1 CRKL WDR45 GCHFR ANKRD54 PAF1 GPRC5B SH3BP5L SPOP NT5M TRRAP KIRREL1 TENT4B ZNF76 DRAP1 DENND2A AVPI1 IKBKG OSBP RPL13 CD248 SLC25A43 PCED1A ZFP2 KDM2A TMEM204 CYB561D1 DPP7 SOCS7 STAB1 SEMA3B CCSER2 CDC42EP4 FOXRED2 SSH3 LAMTOR1 MRPL9 TRNP1 EVI5L SCARA5 SPRING1 C2CD2 NCOA1 RPS6KA2 TMEM129 WHAMM C1QA MAGIX MARCKS ARHGAP35 ATG2A RABIF PHACTR2 LRRC75A BCL7C CCDC124 POMGNT1 PODXL PLK2 ARHGAP1 RXRB ABCF3 GRPEL2 PEAR1 P3H3 TMEM100 PBXIP1 NOL6 ELOA PPARD CLU SETD7 UCP3 CILP GASK1A AUP1 ACP2 PDE7A FZD4 TAF8 RAB20 GUCD1 KCNJ8 SRP72 ZNF213 KCTD10 AKT2 ICOSLG CAVIN3 NAA40 HADHA BCKDK GAREM1 SLC39A13 MPG VPS51 TUSC2 COMMD9 PSEN1 NFYC UBE2Z TMEM140 TMEM117 STX5 GET4 SGMS1 SH3BP2 ATP2A3 ABHD12 NOSIP HBEGF PRCC ZEB1 PABPN1 TIMM8A

Column: 12864_2017_3719_MOESM8_ESM.xlsx-RC_peak_related_genes-Unnamed_9
Caption: peaks representing approximately 5,500 ~ 6,000 expressed genes among the three breeds (Additional file **8**)  data 6. m6A peaks and related genes in among three breeds. (XLSX 2851 kb)
Genes (942): PYGL PALMD TCEAL8 TOR1AIP1 CAPN15 FBXW4 SLC35A4 APBB1 CLU SAV1 MYOG HSF4 TUBB4B FAM50A ATOH8 NUS1 NOP53 BPNT2 NDUFS6 DLG5 ADI1 CCNL1 TIMM29 PURA IER2 BRD3 SELENOM BBLN PODXL CARNMT1 CCN1 LRCH4 PNO1 PFDN2 SOD3 GATAD2B NQO1 BTG2 SPAG9 PUM1 USP2 MINDY1 CRAMP1 MAF1 AKT1S1 ZNF524 PCOLCE2 TRAPPC12 IFFO1 NR2F2 ZNF516 ARAP3 SERTAD3 IGFBP6 ROCK1 SMAD7 CST6 ARHGAP27 CXCL12 DUSP10 HNRNPH2 DPT TFPT OGDH QRICH1 ZHX2 ZBTB7A SNRNP70 ITPKC PLEKHH3 COL6A1 CD248 KIF3C NXT1 POLR2F SCN1B ZFYVE1 DEAF1 CNN3 SNRNP35 GPC3 RCN1 PPP2R5B HOXA6 ZBTB22 PKD1 KCNB1 EDNRB BGN KLHL33 KLF5 CD14 PGRMC1 NELFCD LOX AMOT RHOC HOMER2 PELO TREX2 PAIP1 ENG DMPK FAM174A PAGR1 SF1 KLHL40 CAT PRKACA COL6A2 PPP2R5A BORCS6 SFRP1 H2AX C1QA ZNF503 ZNF646 ELOVL6 TFPI2 FKBP2 CTSC BAHD1 ZBTB7B LAS1L TBC1D14 MEOX2 RRAS RILPL1 SND1 COA3 TAMALIN DAG1 ANKRD39 PPM1B TTC9 DGAT1 FKBP9 ELL2 PRELP CCDC124 TWIST2 SFRP2 ANKHD1 FZD4 ETF1 KCNN3 SMTNL2 TST SLC10A3 UBE2QL1 UBA1 SNRK KCNJ8 KERA USP21 ACSL1 C14orf119 G0S2 PCED1A TGFB3 ACOT6 TRMT2A NAA38 POLR2C ACTN4 REX1BD DDX51 SBK1 DVL1 PLXNB1 CD164 ADCK2 SPSB4 DRAP1 CTXN3 JMJD6 CST3 MAGEF1 MAP3K14 ECSIT SDHB RBM8A CNOT11 SPRY2 EGLN2 GOLIM4 MAN1C1 BAG1 RSPRY1 CAMK2D MYOC BCAM EPM2A SWSAP1 FBXL4 C1orf35 MAPK8IP3 CLIC4 UBE2H KLF15 C22orf39 CDKN2D EIF2B2 FAM47E-STBD1 HCFC1 FAM53B LHFPL6 AIMP2 SNAP29 RAB10 INSYN1 WDR26 BNIP3 MXD4 PSME3 SFSWAP ESRRA ZNF22 TENT5C SAFB2 PER1 THAP7 BRWD3 NUDC NFKBIB MPC2 VPS72 RPP38 TBC1D10B TIMM21 RUSC1 DDT C8orf82 CHD4 AEN MAFF AHNAK MLXIPL PLPP1 SLC44A2 LACTB BRD10 NOTO LIPE PPM1J SYAP1 PLEKHF1 GPANK1 B3GNT3 ARGLU1 SNCG SPTSSA RARRES2 SMPDL3B ZBTB16 TGFBRAP1 DENND2A NRARP IFITM1 GARRE1 CREBZF SCAF4 KIAA2013 RPN1 PDP1 SCN2A HNRNPUL1 HSPH1 TRIM44 MRPL3 PRSS23 TNS1 MID1IP1 SGPP1 SENP8 C11orf68 GCHFR TERF2IP KCNC1 PGAM1 CEBPD NFIL3 NUCB1 CDC42EP4 FITM1 GSTK1 AKIRIN1 ABL1 SIX4 UPRT ATP5MC3 MTSS2 NANOS1 PRXL2B RBM42 MMP14 AEBP2 MCCC1 KY MTF1 SNTA1 RAB21 ALDOC PPP1R9B NAA50 NUP153 ZNF768 CCN2 LONRF3 AHCYL2 PJA1 APOA1 TRARG1 SCN4B CCDC86 LRP11 DDX23 DUSP16 PDAP1 GADD45G RXRG STARD10 TMEM259 FAM32A GADD45GIP1 NDUFAF1 MBNL2 COA4 GFOD1 SMARCB1 LEMD2 ANO5 C1orf115 MAP3K10 EIF4EBP2 ARL6IP4 FOLR1 DEPTOR RANGRF EFHD2 FXR2 C3AR1 TRIM47 RNASE4 BRPF1 NAA15 SGMS2 ID1 PIGY ST3GAL1 JUNB MRPL36 TMA7 PERM1 LRRC47 NPEPL1 VIM PGRMC2 GLRX5 GAMT MARVELD1 MBTPS1 LRRC24 CDK9 SFRP5 STX16 TNRC6C CTSZ TINAGL1 TNC DHX32 SMARCD3 NMT1 APOE CSNK1A1 PPARD GYPC C5orf24 YWHAG GYS1 CHMP4B KIAA0513 ZNHIT6 MGAT1 DCTN3 SMPD1 RRAGD KDM5C MORF4L1 CDK2AP2 UPF2 LATS1 CNTFR CTSA ARAF TCEAL1 LMAN2 BRMS1 YWHAH PLK2 ETFDH CACNG6 POP7 UBTD1 PARP1 SH2B1 OAZ2 HNRNPU LITAF FOXO1 C1orf74 EFNB2 MARCKS FOLR2 RALBP1 TCF15 TNRC18 SLC16A3 BCAT2 DIAPH1 FKRP EHD2 GPT TXNDC15 RAB11A HMGN4 KIFAP3 MED9 PPP1R3B CREG1 MGAT3 RILPL2 ABHD17A TSPYL2 CHD8 TNFRSF12A RBM38 HOXD3 MAP3K11 ZNF830 CACTIN PROB1 THAP11 PRDX5 GRN RHBDL1 MRPS26 PAPOLA ATXN7L3B HEXIM1 DNAJB1 PI16 ZRANB1 ILRUN MAPK4 TMEM47 SUMO3 KCTD12 COG1 ARK2N PFDN4 HIPK1 OAF PPP1R3D CUL4A TSN NPR2 PABPN1 HSD17B8 ADAMTS15 ZSWIM8 PCOLCE EMC9 SPCS2 SLC35E4 SDR16C5 HTATIP2 SRSF1 BYSL OSR2 CLTB KLHL21 HYAL2 RNASEH2C ZNF239 FOXN3 ST3GAL2 SUDS3 ZNF696 SRRT AOC3 RSRC2 NDUFC1 TMEM204 HIVEP2 CPEB3 TGFBR2 SART1 NOP14 CALU FSCN2 PPP1R14B PARP3 SCAND1 DEPP1 MYOD1 EGR1 P2RY1 SLC25A29 CDC37 RTN3 UTP3 CCDC80 ZBTB48 NFATC1 ACKR3 CAVIN3 STIM1 TRIR PPP1R14C FOXO4 LIG3 DCUN1D5 FBXO32 NR3C1 SMAD6 NRDC USP38 MBP FBN1 DHX34 THY1 BRIX1 APBA3 POLG RAPSN MYC DNAJC14 UBALD2 FKBP8 MOB3A PTPA E2F6 URI1 MEOX1 HSPA2 STX11 ANGPTL1 ACTC1 EMILIN1 TMCC1 PRPF38B TPM3 RPL36A DNAAF2 RING1 EIF1AX TBC1D4 APLP2 ANPEP SRPK3 MFGE8 SLC9D1 NOM1 STX4 NUFIP2 RAB18 EMC8 ADPRHL1 THBD CPOX RCN2 MAN1A1 DUSP29 CHST7 IRF2BPL RARA LAMC1 ZNF174 SIX1 PTPN1 RANBP1 MRPL40 NME3 AHDC1 SUPT5H EXOSC4 KLHL30 MMP2 ILK MOB3C TEX2 NUDCD3 JPH1 SSR1 PTOV1 ARMCX3 CEBPG OTUD5 PLAAT3 CCDC85B DGCR8 DCUN1D3 MLEC AMIGO1 SMIM15 FOXO3 RUSC2 EHBP1L1 TMEM243 REPIN1 MRPS24 TMEM115 MCL1 CCDC8 CD93 VASN COX17 CCDC102A SOCS5 CLCN1 CXXC5 CHD7 PRPF31 PPP4R3A TSC22D2 NOSIP KAT8 HOXC6 SCO2 UAP1 MTMR14 ADAMTS1 RADIL ACLY TKT UBE2K CPD PTTG1IP ACSS2 RBBP7 PEDS1 RHOG MGAT2 UBE2Q1 NRIP1 EID1 HMGN2 ZBTB11 ZBTB18 KLF6 PREB RAB24 KLF13 MAP2K7 MDK BRD2 FASN MPHOSPH8 PENK SLC43A2 CDKN2C NOL3 ARMCX6 SERTAD2 PPTC7 PLPP7 CASZ1 SRRM2 CHST14 STARD7 PNPLA2 PFN1 NFKBIA RGCC DNAJB2 GPS2 EP300 SDHAF1 EMC4 CFD LMNA MED7 GASK1B ERI3 ADORA2B PATZ1 EDF1 CLEC14A ATXN1 FEM1B WDR24 SOWAHB MSL1 FKBP4 NDUFB8 IGFBP4 GPRC5B GPAT4 FZD7 RHOB UQCC4 FHIP1B FAM78A RETSAT FDX2 FUT1 NR2F6 IRS1 SRSF11 RAVER1 TSC22D1 TRMT112 HSPB3 PPP1R12B NELFB PCBP4 HNRNPF TLE4 SLC12A2 TSPO METAP2 SMIM12 MAP6 MAZ SERTAD1 LRRC8A FAM8A1 AGPAT1 TNNC2 GON7 PLXNA3 MAP4 HNRNPAB SERP1 RPS6KB1 DCHS1 SLC44A1 ANGPTL2 CHST15 CLDN5 ANKRD9 SSU72 MLXIP TNKS2 DENND4B LAMP1 H1-3 DMRT2 ECHDC3 LAMB2 OGA TIMM13 HCFC1R1 ATG4D RRBP1 FBXO31 ANKRD13C MCRIP2 NTF4 PPP1CA POPDC2 PIGQ ZBTB47 ARL4A NDUFA10 AAR2 GSE1 SOCS7 FSD2 UTP18 UBALD1 CDK12 PFKFB3 SNX21 FBXO9 TBX3 SART3 UQCC3 JOSD1 CMAS IRX3 WSB1 DTX1 AKIRIN2 MSL2 TYSND1 ZNF75D MYH7B BOLA1 CLPX BAG5 MIF ITM2B FAS RAB9A DDI2 IL18BP MTA2 WNK1 SAP30L BHLHE40 APBB3 FAM167B ATF5 TMUB1 PPP1R26 ZNF672 AEBP1 JMJD4 MIB2 PHOSPHO1 RPP25L MAPK14 ATG3 NUP62 RASA1 MPND ABCD1 MKRN1 C9orf40 INO80C PPP6R2 PRDX4 CDC42EP2 BMPR2 FAM43A ZNF609 IRF2BP1 APP ZNF316 DR1 RNASEH2A SLC41A1 EMC10 HOXA5 SMG5 TRAM1 PI4KB PSMD13 LRIG1 CDC42EP1 ENHO MRPS34 RNF19B ZBTB10 TPRG1L DACT1 TMEM100 CDC37L1 DTNBP1 ARPC5 PTEN YAP1 SRF ADAMTS4 HSP90B1 SLMAP WAC CAPNS1 COQ8A TNIP2 PCCB SFT2D3 GSK3A TPM4 ZFP36L1 TMUB2 CCDC6 RAP2A CITED2 VEGFA KAT6B THUMPD1 IGFBP7 PPP1R3G NUAK1 PSMD7 ATP6V0C CSNK1G2 NSD3 TPST2 SH2B2 CSRP1 SLAIN2 KIFBP IMP3 GOLGA4 ADO KCNJ11 BACE1 FN3K ARPP19 SPRY4 PLIN4 PLIN1 MYLIP PRPSAP1 LZTS2 WNK2 TUBGCP6 ZFP36L2 FGL2 CNRIP1 TSKU TRIM26 ZNHIT2 FIBIN KLF9 SCAMP3 SOX17 SPCS1 MAGEH1 RITA1 WEE1 NPEPPS TNIP1 CALHM2 CLEC3B TRIM8 PRPF19 SPRY1 SLC29A2 KLF4 PPP1R15A ARF6 SCD HBEGF PSMD2 OXSM SH3D19 SHISA2 DUSP7 BICRA RTL6 CAV2 HPS4 PPP1R16A IKBKG PXDC1 GPRC5C SH3BP5
